Gene lists read by software from the paper's tables and supplementary files (Rummagene). Names were converted to human gene symbols, whatever the organism studied; row order is not kept.

Genes (8): ADNP, AMBRA1, CC2D1A, CHD8, EHMT1, GABRB3, MTHFR, NRXN1
Column: JNR-99-37.nxml--Gene
Caption: synaptic plasticity and neurotransmission are often found mutated in NDDs (De Rubeis et al., 20**1**)  Genes and rodent models discussed in this reviewGABRB3NRXN1CHD8EHMT1ADNP16p11.2 delCC2D1AMTHFRAMBRA1

Paper: PMC7754327
